Gene lists read by software from the paper's tables and supplementary files (Rummagene). Names were converted to human gene symbols, whatever the organism studied; row order is not kept.

Genes (5): AIF1, GFAP, MAP2, MGLL, SLC17A7
Column: v1.xml-Table_2-Target

Paper: PMC13157893
